Paper: PMC12500985
Source: Rummagene, which extracts columns of genes from supplementary tables. Genes are given as human symbols even where the study used another organism, and not in the table's order.

Column: 41598_2025_Article_18700.nxml-Table_1-Material_No
Genes (13): RPS19, RPS16, PSMD1, RPS24, RPS15, RPS17, RPS20, RPS21, RPS23, RPS5, RPS25, RPS13, RPS18
